Paper: PMC8740239
Source: Rummagene, which extracts columns of genes from supplementary tables. Genes are given as human symbols even where the study used another organism, and not in the table's order.

Column: fonc-11-763895.nxml--Gene
Caption: dynamic melting curve analysis was performed for all reactions. Primer sequences are summarized in **Table 1**  Primer sequencesRPL37AVEGFR1VEGFR2PDGRFaPDGFRbVEGFAVEGFCVEGFDVDRCYP27B1CYP2R1CYP3A4CYP24A1
Genes (11): CYP24A1, CYP27B1, CYP2R1, CYP3A4, FLT1, KDR, RPL37A, VDR, VEGFA, VEGFC, VEGFD
